Paper: PMC7513186
Source: Rummagene, which extracts columns of genes from supplementary tables. Genes are given as human symbols even where the study used another organism, and not in the table's order.

Column: entropy-20-00664.nxml--Grid_Size
Caption: the case of Ω=250, N=3, Ra=105, ϕ=0.02 and H=0.5. The results are shown in **Table 1**  Grid testing for Ψmin, Nu¯nf and Be at different grid sizes for Ω=250, N=3, Ra=105, ϕ=0.02 and H=0.5G1G2G3G4G5G6G7
Genes (5): C6orf47, GPANK1, BAG6, PRB3, MSH5
